Source: Rummagene, which extracts columns of genes from supplementary tables. Genes are given as human symbols even where the study used another organism, and not in the table's order.

Genes (47): NKX2-6, GNPAT, FGFR1, AGPS, SOX10, GFAP, GAL3ST1, PROM1, MAL, CLDN11, QKI, OPALIN, CLDN3, NKX2-2, GJB1, MOG, GALC, MAPT, CA2, TPPP, ABCD1, UGT8, MOBP, SOX8, FGFR2, DUSP15, MYRF, MAP2, MBP, CLDN1, NPC1, OLIG1, OMG, NCAM1, CNP, FGF2, ID4, SETDB1, HDAC3, FGF1, PEX5, MAG, OLIG2, GJC2, PLP1, TMEM98, SREBF2
Column: cimb-44-00222.nxml--Gene
Caption: cellular activities and are enlisted in full capacity in Table A1, Table A2 and **Table A3**  Molecules implicated in myelin growth and preservationABCD1AGPSCA2CLDN1CLDN3CLDN11CNPDUSP15FGF1FGF2FGFR1FGFR2GAL3ST1GALCGFAPGJB1GJC2GNPATHDAC3ID4MAGMALMAP2MAPTMBPMOBPMOGMYRFNCAM1NKX2-2NKX2-6NPC1OLIG1OLIG2OMGOPALINPEX5PLP1PROM1QKISETDB1SOX8SOX10SREBF2TMEM98TPPPUGT8

Paper: PMC9324160
